Paper: PMC13726091
Source: Rummagene, which extracts columns of genes from supplementary tables. Genes are given as human symbols even where the study used another organism, and not in the table's order.

Column: SC-OLF-D6SC07093K-s001.pdf-8-C16
Genes (7): C5, C6, C7, C2, C9, C12orf57, PLAC8
